Paper: PMC12675163
Gene lists read by software from the paper's tables and supplementary files (Rummagene). Names were converted to human gene symbols, whatever the organism studied; row order is not kept.

Column: Table1.xlsx-Sheet1-Supplementary_table_1_RT-qPCR_primer_list
Genes (6): ACTB B3GNT2 B4GALT1 CHST1 CHST6 GAPDH

Column: Table2.xlsx-Top200_DEGs-Supplementary_table_2_Top_200_DEGs_between_eutopic_endometrium_from_adenomyosis_patients_and_healthy_controls_in_GSE78851
Genes (328): ACTB ACTG2 ADAM12 ADAMTS8 ALDH1A3 ANAPC11 ARHGAP1 ARL15 ATIC ATOX1 ATP5MC1 ATP5ME ATP5MJ ATP5MK ATP5PO ATP6V0E1 AZGP1 BGN BRK1 C11orf24 C11orf87 C7 CABP5 CALR CAPN6 CBX5 CD248 CD36 CD74 CDH1 CDK2 CENPW CFI CKS2 CLDN8 CNN2 COX6C COX7A2 COX7B COX7C COX8A CPEB2 CPM CST1 CXCL13 CYB5R3 CYP26A1 CYP4A11 DDT DEFB1 DEFB115 DES DIO2 DNAJA1 DUOXA1 DUX4 DYNLT1 ECM1 EDF1 EIF3K EIF4B ELAPOR1 ENAM ENPP3 ESD F13A1 FAM110C FBLN5 FGF6 FJX1 FOXQ1 FTL FUT5 GABARAP GALNT13 GAST GCNT3 GJA1 GLA GLIPR1 GP2 GSTP1 H1-3 H2AZ1 H2BC10 H3C12 H3C2 H4C5 HBB HEXA HLA-DOB HNRNPA1 HOXA11 HSD17B2 HSPA5 HTR1D ICAM4 IDO1 IDO2 IFI27 IFITM1 IFITM3 IGF1 IGF2 ISLR ISM2 KCNA6 KCNMB2 KHDRBS3 KLK5 KRT33A KRTAP10-4 KRTAP10-5 KRTAP10-7 KRTAP12-2 KRTAP4-5 KRTAP5-1 KRTAP5-10 KRTAP5-11 KRTAP5-2 KRTAP5-3 KRTAP5-4 KRTAP5-5 KRTAP5-7 KRTAP5-8 KRTAP5-9 KRTAP6-3 LAIR2 LCE1C LCE2B LCE2D LCE5A LCN8 LEFTY2 LGALS1 LHFPL3 LIN28A LINGO2 LSM6 LUM LYZ MAGEA8 MAMDC2 MED27 MFAP4 MGP MIF MMP11 MMP2 MMP7 MOGAT1 MPPED1 MRGPRX1 MRGPRX4 MRPL33 MRPL51 MTNR1A MUC15 MUC16 MYEOV MYL12B MYL6 NAP1L2 NDUFA1 NDUFA2 NDUFAB1 NDUFB4 NDUFS4 NME2 NOP10 NPR3 NREP NRK NUCLEOLIN NUTF2 NXPH2 OAZ1 OPRK1 OR10A7 OR10G4 OR10V1 OR1D2 OR1N1 OR2F2 OR2G2 OR2G3 OR2L8 OR2T8 OR2Z1 OR3A2 OR4C13 OR4C16 OR4N4 OR4Q3 OR4X2 OR51S1 OR52A5 OR52J3 OR5A2 OR5I1 OR6K2 OR8B8 OR8G1 PAMR1 PCOLCE PCSK6 PEBP4 PFDN5 PFN1 PLA2G4F PLCL1 PLP2 PODXL POMP POPDC3 POU5F1B PRDM7 PRDX6 PRSS41 PRUNE2 PSAT1 PSMA5 PSMB1 PSMB3 PTBP1 RAB11B RACK1 RAI14 RANBP17 RBIS RBP1 RBP7 ROMO1 RPL10A RPL11 RPL22 RPL22L1 RPL24 RPL27 RPL30 RPL31 RPL35 RPL38 RPL39L RPLP0 RPLP2 RPS13 RPS14 RPS15 RPS15A RPS16 RPS19 RPS20 RPS21 RPS25 RPS28 RPS29 RPS5 RPS7 S100A11 SCGB1A1 SEC61A1 SEC61G SERINC2 SERPINA1 SERPINH1 SF3B5 SF3B6 SFRP1 SFRP4 SHISA3 SLC10A6 SLC15A2 SLC39A6 SLC47A1 SLC6A8 SLC9A4 SMIM24 SMPD4 SNRPF SPCS1 SPRR2G SPRR4 ST3GAL6 STEAP4 SULT1E1 TAS2R1 TCEAL9 TEX15 TGFBI THSD1 THY1 TLL1 TM4SF1 TM4SF4 TM4SF5 TMA7 TMEM196 TMEM258 TMIGD2 TMSB10 TMSB15A TNC TRIB2 TRPM6 TSPAN1 TUBA1A TUBA1B TUBA1C TUBB TXN TXNDC17 TYMS UBAP2L UBL5 UBTFL1 UCP2 UPK1B UQCC5 UQCR11 UQCRQ VCAN VIM VN1R3 WFDC8 XDH YLPM1 ZNRF2
